Paper: PMC9188228
Gene lists read by software from the paper's tables and supplementary files (Rummagene). Names were converted to human gene symbols, whatever the organism studied; row order is not kept.

Column: 12885_2022_9682_MOESM6_ESM.xlsx-Supple_Table_1-Unnamed_1
Caption: CpG probe cg2248232 to be hypomethylated significantly in GBM compared to control in TCGA 4**5**  Additional file 6. Table S1. List of CAMs catalogued and used in this study. Table S2. Differentially regulated CAMs in different datasets. Table S3. Differentially expressed CAMs which showed significant CNVs. Table S4. Differentially expressed CAMs which showed differetial methylation status. Table S5. Differentially expressed CAMs and the miRNAs predicted to target them. Table S6. Univariate cox regression
Genes (499): PTK7 CLDN2 LRFN1 NPTN TEK PDCD1LG2 IL1RAPL2 ITGAM ITGA5 LRFN4 CHL1 VSIG10 BTLA PCDHGB1 CLDN11 DSC2 PSG5 ITGA11 PTPRT ISLR2 CEACAM20 EPHA10 ALCAM IL18R1 ESAM IL33R AMIGO2 CNTN6 NCR1 FCER1A CDH12 VTCN1 CDHR2 IGSF9 EPHA8 CLDN25 IGSF3 IL1R2 KIR2DS3 DSCAML1 PCDHGC3 PCDHA6 EPHB4 GJD4 EFNA5 CLDN4 GJD3 FLT4 PCDHB10 LILRA2 PCDHGB5 CD2 IGLON5 PCDHA7 SIGLEC11 DCHS2 CD47 FCMR ADAMTSL3 LRFN5 PCDHB11 PSG8 FGFRL1 ADGRA2 MALT1 PCDHA9 SIGLEC12 MXRA5 CDH7 DSG4 SEMA3A MERTK NRXN1 IL1RAP EFNA1 CDH13 ITGA2 CD28 PSG1 IGDCC4 IL12B LEPR ITGA10 CELSR1 A1BG PSG7 GJB6 EFNA2 ITGB6 PSG9 THY1 CLDN7 ASTN1 UNC5D CEACAM16 EFNA3 PCDHGA11 PCDHGB3 CLDN22 PCDHB9 CLDN20 PCDH19 CDHR5 SDK1 LAG3 PSG3 PCDHB5 LILRB3 NCAM2 SIGLEC10 PCDH11Y ITGA8 LILRA3 FAT4 CDH15 PCDH17 CLDN9 EFNB2 AGER DCC CNTN1 PCDHGC4 CDHR4 PCDHGA7 LRRC4 PCDHA8 IL18RAP CD200 CDH1 JAML TMIGD1 KIR2DL3 ITGA3 CEACAM18 VSIG1 NRXN3 ITGB3 CDH3 EFNA4 LILRA5 PSG11 CXADR CLSTN3 CD244 EPHB6 FCRL2 MAG CEACAM8 UNC5B MDGA1 SLAMF8 PCDHB4 MYOM3 CEACAM5 CDH6 NEO1 LAIR2 EPHB2 PCDHA1 BSG PCDH11X PTGFRN FCRL1 PCDHB14 KIR2DL5A ITGA4 ICAM3 SIGLEC14 SIRPA KIR3DL3 PECAM1 PCDH7 PCDH8 PCDHA5 IL1R1 TMIGD2 GJA9 CADM1 ICAM4 CDON ZPBP2 CADM4 EPHA1 EPHA5 SEMA4D IL18BP PCDHGA9 LILRB2 CELSR3 GJC3 EMB PCDHA10 FCRLB TYRO3 NTRK1 PCDHB16 LRRC4B KIRREL2 AXL ADGRF5 CDH2 CLDN17 CLDN6 PCDHGB7 GJD2 GJB5 MADCAM1 FCGR2A SEMA4G PSG4 PCDHB15 CD84 SIGLEC7 VSIG4 GJB2 GP6 FLT3 NCAM1 PCDHGA1 KIR2DL2 NECTIN2 VSTM1 CCDC141 LRRC4C CD160 KIR2DS1 SIGLECL1 EPHA4 GJA5 CD22 ITGA1 CD86 ICAM5 FCAR CNTN3 CDH16 IL36R PCDHB13 CDHR1 CLSTN2 DSCAM FCRL6 ITGA9 IL6R PCDHA13 PCDHAC2 FCRLA PCDH10 TIE1 TARM1 FCRL4 GJB7 PCDHA11 GJA8 SIGLEC6 ITGAX IGSF1 GJA3 PCDHA4 PCDHGA10 CLDN10 GJE1 NLGN4X CLDN3 SELE KIRREL3 CDH24 CEACAM1 CLDN23 EPHB1 CDH10 CD33 AJAP1 PCDHB8 CNTFR SIGLEC8 ZPBP IGSF21 CDH18 EPHA6 PSG2 CADM3 PDGFRB DSG3 CD58 MILR1 TMEM81 PCDHB7 PCDHGB6 CLDN5 FCGR3A PCDHB12 DSG2 ITGB1 CD48 KIR2DL4 CSF1R ITGB2 DCHS1 ITGA6 PVR LRFN2 ATP1B2 DSC1 CILP OSCAR KDR CLDN8 LILRA4 FSTL4 CEACAM21 ITGB4 F11R SELP KIR2DL5B MPZL2 IL11RA PCDHGA12 CDH20 SELL RET DAG1 PCDH12 GPA33 CELSR2 CLDN15 LY9 CLDN18 PTPRM MMP23B UNC5A PCDH18 PCDHB3 LILRB1 LAIR1 SIRPG CD101 MUSK KIR2DS5 CDH11 FCGR3B SIGIRR CDH17 NECTIN3 ASTN2 MCAM KIR3DS1 CEACAM7 ITGA2B IL1RAPL1 NECTIN1 DSC3 CD96 CNTNAP2 NECTIN4 ALPK3 HEPACAM CDH4 LILRB5 MPZ KIT SDK2 FCRL3 OBSL1 LILRB4 PCDHB6 PCDH9 CDH23 PCDHGA8 CLDN14 CLDN19 KIR2DL1 ITGB8 IGSF5 FAT3 EPHA7 SIGLEC15 SIGLEC16 PCDHGC5 SEMA4C CRTAM CLDN1 TTN LRFN3 PCDH1 PCDHA2 PCDH15 ITGB5 VSIG10L ITGB7 ROBO1 PCDHA3 LILRA1 CEACAM6 SEMA3F BOC PCDHA12 CDH8 CILP2 EPHB3 ICAM2 GJA10 GJC1 CLDN24 FCGR1A VCAM1 ITGAL EPHA2 CDH5 SIGLEC5 KIRREL1 CLMP PSG6 MYOM2 LILRA6 SIGLEC9 KIR2DS2 PCDHB1 JAM2 KIR3DL1 IZUMO1 LSR NLGN1 CDH22 JAM3 PCDHGA2 SCN1B ITGAD NLGN3 PCDHGA6 IZUMO1R NRCAM PTPRK PCDHGB2 GJB4 GJB3 HSPG2 NPHS1 EFNB1 FCRL5 CDH26 CDH19 FAT2 HEPACAM2 PCDHAC1 NIBAN2 CLDN16 PCDHGA4 ITGAV IGSF9B FAT1 GJA4 FLT1 KIR3DL2 SEMA3E CNTN4 CDHR3 IGSF23 MDGA2 SIGLEC1 ROBO3 PCDHGB4 NRXN2 FCGR2B AMIGO3 PCDHGA3 SEMA3B GJC2 ICAM1 ROBO2 EFNB3 CADM2 CD19 SEMA7A CLSTN1 NLGN4Y SLAMF1 EPHA3 HMCN2 PCDHGA5 PDGFRL ITGAE KIR2DS4 NLGN2 SEMA3G GJA1 PCDHB2 ITGA7 CDH9 PCDH20 L1CAM SLAMF6 BCAM CNTN5 CLDN12 CNTN2 GJB1 DSG1 NFASC

Column: 12885_2022_9682_MOESM6_ESM.xlsx-Supple_Table_2-Unnamed_1
Genes (194): CDH9 NCR1 PCDH18 CDH26 HSPG2 AMIGO2 CD33 PCDHB4 SIGLEC9 PCDH8 FLT3 GJB5 PTPRK NRXN2 SEMA3E CILP FCGR2B PCDHGC3 CNTN4 BOC ICAM1 NRXN1 CLDN11 LRRC4 CD48 SEMA4D PCDH7 CELSR1 ESAM IL1RAPL1 LAIR1 CD200 CELSR3 IL1RAP ITGA1 CELSR2 DAG1 MALT1 CLDN6 PCDHB3 CDH10 GJB7 LILRB1 CDH17 ITGA7 PTPRT PCDHB9 CDH12 CLDN10 CDH15 ITGA4 PCDHB7 CDH16 L1CAM LRRC4C PTK7 NFASC NLGN2 PCDH11Y KIT DSCAML1 CDH7 ICAM5 EPHA4 IL18BP CDH11 PCDHB2 ITGA2 LRFN2 MDGA2 NPTN EFNB1 NRXN3 ITGA5 MYOM2 MCAM MPZL2 PCDHB16 ITGA10 DSC1 CDH8 EFNA1 MXRA5 CADM3 CLDN23 IGSF21 PCDH9 EPHA10 PCDH15 CDH22 PCDHB8 NPHS1 SEMA4G EPHA8 F11R PCDHA9 SIGLEC1 CDH2 PCDH19 IL1R2 KIRREL3 SIGLEC11 GJA4 SIGLEC7 ICAM3 CDH5 EPHB1 PCDHB11 CD22 ISLR2 EPHA2 CDH19 IL18RAP SLAMF8 CDH6 SIGLEC5 SCN1B CNTN3 CNTN1 PTGFRN CHL1 MAG PTPRM FCER1A PCDHB10 IGSF5 DSC3 CLSTN1 GJB6 CDH13 CLSTN3 SELL ITGB4 MADCAM1 ITGB2 CDH18 THY1 LILRB3 FCGR2A ITGA3 CD58 EFNB3 SEMA3G CNTN6 ADAMTSL3 CD84 ITGA6 ITGAV UNC5A ITGB1 SELE CLSTN2 PCDHAC2 CD28 VCAM1 EFNA4 ITGB7 EPHB6 CD86 UNC5D CD2 CDH20 DCHS1 ITGB3 JAM2 PDCD1LG2 ITGB8 LRFN5 FCGR3A TYRO3 ITGB5 FSTL4 PCDH12 SIRPA CNTN5 CD244 LILRA2 LILRB2 CLDN14 AJAP1 PCDHGB2 NCAM1 GJA3 PCDHGA3 ROBO2 CADM2 CNTNAP2 PCDH20 TEK CNTN2 EPHB3 SIGIRR SIGLEC10 EPHA5

Column: 12885_2022_9682_MOESM6_ESM.xlsx-Supple_Table_3-Unnamed_1
Genes (12): ITGB8 SIGIRR PCDH9 TEK CLSTN2 PCDH15 EPHA5 ICAM3 ITGA7 EPHB3 IGSF21 IL1RAP

Column: 12885_2022_9682_MOESM6_ESM.xlsx-Supple_Table_4-Unnamed_2
Genes (32): NFASC LILRA2 FLT3 ADAMTSL3 SELL SIGLEC7 PCDH8 SLAMF8 CDH17 CD48 SEMA4D CD33 PTGFRN PCDH7 BOC LAIR1 AJAP1 ITGB3 CNTN4 LILRB1 NCR1 ITGA1 CLDN11 EPHA10 PDCD1LG2 SIGLEC9 ITGA6 HSPG2 EFNA4 CELSR3 CNTNAP2 PTK7

Column: 12885_2022_9682_MOESM6_ESM.xlsx-Supple_Table_5-Unnamed_1
Genes (95): MPZL2 SEMA4D SELL PCDH19 CD86 DSC3 CDH5 CDH2 PCDH7 ITGA2 F11R NRXN3 PCDH11Y UNC5D PCDHB2 FCGR2A EPHB3 CD33 CD48 PCDHGA3 PCDH18 CELSR3 CDH16 CDH6 CNTN1 CLSTN1 PCDHGB2 IL1RAP PCDH9 KIT CELSR1 LRFN2 EPHA2 CHL1 LRRC4 ITGB3 ITGAV PTGFRN ITGA10 ICAM1 ADAMTSL3 NCAM1 PCDHAC2 CNTNAP2 CLDN23 CNTN2 CNTN5 FLT3 EFNB1 DCHS1 GJA3 EPHA4 SIRPA ITGB8 PCDHGC3 NFASC DAG1 FSTL4 CDH15 PCDH15 SEMA4G EPHA10 GJA4 EFNA1 JAM2 ITGA5 PCDHB11 CDH17 ITGA6 CD84 SIGLEC11 CELSR2 PCDHB16 NPHS1 CADM3 PCDH20 FCGR2B FCGR3A EPHA5 PTPRT SIGLEC1 IGSF5 PTPRK EFNA4 CNTN3 CADM2 PCDHB7 SEMA3E CDH20 CLDN11 IL18BP PCDH12 NRXN1 CD28 CDH12

Column: 12885_2022_9682_MOESM6_ESM.xlsx-Supple_Table_6-Unnamed_1
Genes (127): CNTN5 KIR2DL3 TTN ITGA2B ITGB5 SIGLEC1 AJAP1 PCDHGC3 SLAMF8 ITGB4 PCDH15 PCDHB4 PSG9 CLSTN2 PSG6 BOC FCRL2 CLDN10 ITGB8 DAG1 SIGLEC10 NPTN LILRA2 CD33 PDCD1LG2 CD19 PCDHGA3 PSG1 ITGA7 FCGR2B GP6 PCDHAC1 ZPBP PCDH19 ROBO1 ITGA5 EPHA2 CCDC141 IL6R DCHS1 PCDHAC2 IL1RAP PSG8 PDGFRL AGER GJB2 LSR CD244 CRTAM CNTN2 CLDN12 LILRA1 ISLR2 SEMA3E VSTM1 GJB7 IL1R2 LILRB2 SIGLEC8 PCDH9 IL18RAP LILRB1 DCHS2 PCDH11Y PCDHGC5 NRCAM ITGAM CDH7 FCRL4 CDH4 IGSF3 CHL1 SIGLEC5 ITGAX CEACAM5 EFNA3 LILRA3 FCGR2A MYOM3 TEK AMIGO3 LY9 LILRB4 ICAM1 CADM1 SDK1 MDGA2 SIGLEC9 CEACAM7 CDH16 ITGB6 CEACAM6 LILRB3 ALCAM IZUMO1 MALT1 NRXN3 CXADR CELSR1 ATP1B2 EFNB2 ITGB2 PSG7 F11R MUSK CD84 PSG4 KIR2DL1 PTGFRN CD47 IL18R1 LAIR2 CEACAM21 SIGLEC7 PSG3 CLDN23 SEMA4G SEMA3B ROBO2 LAIR1 NCR1 CLDN6 CD58 SIGLEC11 ITGA3 CDH2 DSC3
